Paper: PMC4425424
Gene lists read by software from the paper's tables and supplementary files (Rummagene). Names were converted to human gene symbols, whatever the organism studied; row order is not kept.

Column: v1.xml-Table_1-Unnamed_0
Genes (15): TBX1, FOXI1, DLX5, SIX1, MSX1, EYA4, EYA1, DLX3, GATA3, PAX2, PAX6, PAX3, PAX8, OTX2, GATA2
